Paper: PMC11665697
Source: Rummagene, which extracts columns of genes from supplementary tables. Genes are given as human symbols even where the study used another organism, and not in the table's order.

Column: main.nxml-Table_1-Code
Genes (10): F11, F10, F5, ATP5PF, F8, F3, F9, F7, F2, F12
